Paper: PMC3566384
Source: Rummagene, which extracts columns of genes from supplementary tables. Genes are given as human symbols even where the study used another organism, and not in the table's order.

Column: 12031_2012_9880_MOESM3_ESM.xls-Autism_vs_Ctrl_PFC-Unnamed_1
Caption: List and annotation of all differentially expressed mRNAs (XLS 693 kb)
Genes (151): ABCC5 ABCD4 ACP4 AGMO ANKRD2 ANKRD29 ANXA2R ARHGAP29 ARID4B ARSK AZIN1 BAZ2B BRWD3 BSND BTBD2 C1RL C20orf203 CA14 CCDC112 CD302 CD52 CDKL5 CEP170 CGREF1 CHD1 CIAO3 CLGN CMTM8 CNPY1 CNTN4 COMMD4 CPNE2 CRTC2 CTSZ CYP4F12 DCLRE1A DCN DDB1 DENND2B DUSP9 ECI1 EIF3C EIF3CL ELAVL4 ESRRB FADS1 FAM171B FGFR1 FHL2 FOXO3 G3BP2 GIGYF2 GSDME IQCH JPH2 KCNJ16 KIF13A KIF16B KIZ KLF4 KLHL5 KLK8 KPNA6 KRTAP5-5 LAMA4 LGALS13 LGALS3 LYSMD2 MAB21L4 MCM3 MCMDC2 MED11 MEGF6 MFSD12 MOSPD3 MPND MUC4 MUL1 MYL3 MYO5A NARS2 NCLN NEK7 NTF3 ODAPH ODR4 OLFML2A PARP2 PAWR PCDHA2 PDE4DIP PER1 PLA2G4A PLPP5 PNCK POFUT1 PREPL RAB10 RAB30 RETREG2 RPGRIP1L RPL8 RPUSD4 SEC14L2 SEC22B SESN3 SETDB2 SLC25A10 SLC38A1 SLC39A6 SLC4A10 SLK SMIM8 SOX7 SPAST SPCS1 SPTY2D1 ST3GAL1 STK39 SV2A TAF12 TASP1 TBC1D2 TCAF2 TEDC1 TENT2 TFIP11 TFPI2 THAP3 TMEM216 TMEM245 TOP2B TOPBP1 TPR TUBGCP2 UBE2D3 UBE4B USHBP1 VEZT VILL VIRMA VPS41 WASHC4 WDR5B XCR1 ZBTB42 ZC3H7A ZDHHC17 ZNF114 ZNF555 ZRSR2

Column: 12031_2012_9880_MOESM3_ESM.xls-Autism_vs_Ctrl_Cerebellum-Unnamed_1
Caption: List and annotation of all differentially expressed mRNAs (XLS 693 kb)
Genes (204): ABHD1 ABHD15 ACOT7 ACSM3 ADGRA3 ADORA2B AFAP1L1 ALG14 ALKBH6 ANK1 ANKRD40 ANXA5 ARHGEF10 ARL16 ARL17A ARRDC4 ATP1A2 BRD8 C2CD4A C5AR1 CACNB4 CAMK1D CEP63 CFAP65 CGREF1 CHFR CILP2 CLEC3B CLPX CMSS1 COG8 COMMD4 CORO6 CSNK1E CST6 CUTA DCAF4 DCLK2 DELE1 DESI1 DLGAP4 DUSP2 ECRG4 EFHC2 ELAVL4 ENPP6 EPM2A ESRRG ETS2 FABP6 FAM153A FAM186B FAM86B1 FBN1 FBXO32 FCHSD1 FEV FGFR2 FIG4 FN1 FOXD4L3 FOXN3 FSTL1 GALNT10 GNA13 GPR137 GPR63 GRAP2 GUSB GYPB H2BC5 HDAC8 HHIP HIGD2A HOPX HSPB3 IL17REL ISLR JTB KALRN KLF6 KLHDC7B KLHL5 KLK4 LGALS14 LHPP LIG3 LMAN2 LRRC27 LRRTM3 LTBP1 MAPK4 MARK2 MBLAC2 MINDY1 MMD2 MRPL1 MRPL39 MRPS21 MSX2 MTMR3 MYADML2 MYDGF MYO15A NECAP2 NEFM NGEF NINJ2 NKAIN3 NMUR1 NOP58 NPY NR0B1 NRG1 NTNG1 PAPOLB PAQR7 PARD6B PCDH15 PCIF1 PCSK9 PCTP PDLIM2 PDYN PERP PIGU PLA2G4C POLR2H PPP1R9A PRKAR1B PTN PWWP3B PYCR3 QSOX1 RAB24 RAB40C RAPGEFL1 RASA4 RASL10A RBM8A RILP RNASEL RND1 ROPN1B RPL10L RPS27A RRP15 RTL8A RWDD1 SCYL1 SEH1L SELENOV SEZ6L2 SF3B3 SFSWAP SH2D5 SLAIN2 SLC16A3 SLC22A23 SLC6A16 SNRPD3 SNRPG SOHLH1 SOX21 SOX3 SPAG4 SPEN SRPX SSBP4 SUCLG2 SURF6 SWAP70 SYNPO2 SYT7 SYTL2 TAGLN TJAP1 TLX3 TMEM140 TMEM145 TMEM248 TMEM273 TNFRSF1A TNIP3 TPD52L1 TPM3 TRPT1 TSGA10 TSLIG2 TSPAN2 TUBB8 UBIAD1 UQCR10 USH1G USP5 UST VDR VMAC ZC3H18 ZMAT2 ZNF480 ZNF593 ZNF717 ZNF844

Column: 12031_2012_9880_MOESM3_ESM.xls-Ctrl_PFC_vs_Ctrl_Cere-Unnamed_1
Caption: List and annotation of all differentially expressed mRNAs (XLS 693 kb)
Genes (1960): AACS AADAT AARD ABCA5 ABCC4 ABCC5 ABCC6 ABCC8 ABCG2 ABCG5 ABHD12B ABHD14B ABHD6 ABHD8 ABLIM1 ABLIM2 ABRACL ACAP3 ACBD5 ACKR1 ACOT11 ACOT2 ACOT4 ACOT7 ACOX1 ACP1 ACRV1 ACSF2 ACTN1 ACTN2 ACTR3B ACTR8 ACTRT1 ACVR2A ACVR2B ACY1 ADAM21 ADAM23 ADAM32 ADAMTS8 ADAP1 ADAT3 ADCY2 ADCY7 ADGRA1 ADGRL3 ADK ADORA2A ADPRHL1 ADRA1D ADRA2A ADRB1 AFAP1 AGAP3 AGBL2 AGBL4 AGBL5 AGFG1 AGPAT4 AGTRAP AHI1 AHNAK2 AK2 AK5 AKAP10 AKAP12 AKAP13 AKAP5 AKAP9 AKIRIN1 AKIRIN2 AKR1E2 AKR7A3 ALDH1L1 ALKAL1 ALKAL2 ALKBH6 ALOX5 AMD1 AMER1 AMER3 AMMECR1 AMN1 ANAPC11 ANGPTL6 ANK1 ANK3 ANKFY1 ANKRD18A ANKRD24 ANKRD29 ANKRD36B ANKRD42 ANKS1B ANO7 ANTKMT ANTXR2 ANXA2 ANXA6 ANXA8L1 AP1G2 AP1S1 APLP1 APOC2 APOLD1 APPL1 AQP3 AQP4 AQP5 AQP8 ARC ARHGAP28 ARHGAP42 ARHGDIA ARHGEF10 ARHGEF19 ARID3A ARID3B ARID4B ARID5B ARL17A ARL17B ARL6IP4 ARMC10 ARMC9 ARPP21 ARRDC4 ARSF ARTN ARVCF AS3MT ASGR1 ASIC2 ASNS ASPH ASTE1 ASXL2 ATAT1 ATG101 ATG14 ATG7 ATL2 ATP13A2 ATP1A1 ATP1B2 ATP2C2 ATP5IF1 ATP5MC1 ATP5MC3 ATP5MF ATP5PF ATRNL1 ATXN2L ATXN7L3 B3GALT2 B3GNT2 B3GNT4 B3GNT7 B9D1 BAALC BABAM2 BACE2 BAD BAP1 BASP1 BATF3 BBLN BCAP29 BCCIP BCDIN3D BCL11A BCL9 BCR BDH1 BEND5 BEND7 BEX3 BIN3 BMAL2 BMERB1 BMP3 BMP8A BNIP3 BOLA2 BORCS5 BPTF BRAP BRI3BP BSG BSND BSPRY BTG1 BTG3 BZW2 C10orf67 C11orf52 C11orf87 C12orf56 C12orf75 C15orf62 C16orf89 C1QL2 C1QL3 C1QTNF3 C1RL C1orf115 C1orf162 C1orf226 C1orf35 C1orf52 C2CD4A C2CD4C C2orf68 C2orf80 C3orf52 C4orf33 C4orf50 C5AR1 C8orf58 CA8 CABCOCO1 CABP1 CABP7 CACNA1A CACNA2D1 CACNA2D3 CACNB1 CACNB2 CACNB4 CACNG3 CALB2 CALCA CALM3 CAMK2A CAMK2G CAMK2N1 CAMKMT CAMKV CAND2 CAP2 CAPN15 CAPRIN2 CAPZA3 CARD19 CASQ1 CASS4 CATSPER2 CATSPERG CAV2 CAVIN3 CBL CBLB CBLN1 CBLN3 CCDC154 CCDC175 CCDC183 CCDC28B CCDC3 CCDC30 CCDC34 CCDC6 CCDC87 CCDC88B CCDC92 CCIN CCL1 CCNA2 CCNE1 CCNJ CCNJL CCNL1 CCNL2 CCNP CCNY CD163L1 CD200 CD24 CD320 CD33 CD40 CD46 CDC14A CDC42EP3 CDC42EP4 CDC42SE2 CDH11 CDH13 CDH15 CDH18 CDH23 CDH6 CDH7 CDH8 CDH9 CDIN1 CDIP1 CDK20 CDK5R1 CDK5R2 CDKL1 CDKL2 CDKL3 CDKN2A CECR2 CELF6 CENPH CEP170 CEP63 CEP76 CERKL CETN2 CFAP251 CFAP46 CFAP65 CFAP73 CFLAR CGB5 CGREF1 CHAD CHD1 CHD6 CHDH CHGA CHGB CHRM1 CHRM2 CHRM3 CHRNA10 CHRNA3 CHRNA4 CHST13 CHST6 CIBAR1 CILP2 CIMAP1B CIMAP1C CKLF CLBA1 CLCN2 CLCN5 CLCNKA CLDN20 CLDN3 CLDN9 CLEC18C CLIP3 CLRN3 CLTCL1 CLXN CMTM7 CNDP2 CNIH2 CNIH3 CNOT9 CNPY1 CNPY4 CNTRL COA5 COBL COL11A2 COL13A1 COL17A1 COL27A1 COL6A1 COL8A2 COMMD9 COPB2 COQ6 CORO1A CORO1B CORO6 CORT COX18 COX20 COX6A2 COX6B2 CPLX2 CPNE4 CPNE5 CPNE8 CPPED1 CPSF2 CRACR2A CREM CRH CRHBP CRIP2 CRIP3 CROCC CRTAC1 CRYBB1 CRYBG2 CRYGD CRYGS CRYZ CSDC2 CSK CSKMT CSPG5 CST6 CTNNA2 CTNNBIP1 CTNND2 CTXN1 CTXN3 CUZD1 CXADR CXXC4 CXXC5 CYB5B CYBC1 CYGB CYP26B1 CYP2D6 CYP2E1 CYP46A1 CYP4Z1 CYREN CYRIA DAB2IP DACT3 DAGLB DAND5 DAO DAPK1 DAW1 DCAF12L2 DCAF4 DCBLD1 DCDC2B DCLK1 DCLK2 DCN DCTD DDA1 DDX31 DDX56 DEFB1 DEFB135 DEK DENND1B DENND6B DEPP1 DGAT1 DGAT2 DGKB DGLUCY DHDDS DHRS13 DIAPH2 DIMT1 DIRAS3 DIS3L DIXDC1 DLG2 DLGAP4 DLL3 DLX2 DLX5 DLX6 DMAC2 DMBT1 DMD DMRT3 DNAAF11 DNAAF19 DNAAF8 DNAI4 DNAI7 DNAJC10 DNAJC12 DNASE2B DND1 DNHD1 DORIP1 DPCD DPF1 DPP10 DPYD DRC11 DRD1 DRD4 DRD5 DSN1 DTNB DTWD1 DUOXA1 DUSP14 DUSP2 DUSP6 DUSP7 DUSP9 DYNC1I1 DYNC2LI1 DZIP1L E2F1 E2F5 ECHDC1 ECHS1 ECI1 ECPAS EDF1 EEF1D EEF2 EFHC2 EFNA3 EFNB2 EGR1 EGR3 EIF3L EIF4G3 EIF5 EIF5AL1 ELANE ELAPOR1 ELF2 ELL2 ELMO1 ELMOD3 EMID1 EML1 EML4 EMP3 EMX1 EMX2 ENC1 ENHO ENO3 ENSA ENTPD3 EOGT EOLA1 EPB41 EPB41L2 EPB41L5 EPHA10 EPHA6 EPHA7 EPHA8 EPHX2 EPHX4 EPO EPPK1 EPS8L2 ERC2 ESPN ESPNL ESRRB ETS2 EXOC7 EXOC8 EXOSC10 EXOSC3 EXTL1 EXTL2 EXTL3 EYA4 FAAH FAAH2 FABP3 FABP6 FABP7 FAM110A FAM110B FAM114A2 FAM131C FAM13A FAM13C FAM153A FAM161A FAM162B FAM163B FAM180B FAM229B FAM47E FAM81B FAM90A1 FAN1 FANCC FARP1 FASTKD2 FBN1 FBXL16 FBXL2 FBXL6 FBXO32 FBXO34 FBXW9 FCHSD1 FCN2 FCSK FEV FFAR2 FGD6 FGF17 FGF8 FGFR1 FGGY FHIT FHL2 FHOD3 FITM1 FKBP1A FKBP4 FLRT1 FLRT2 FLYWCH1 FLYWCH2 FN1 FNDC5 FOXP1 FRAS1 FRAT1 FREM3 FREY1 FRMD3 FSD1 FST FSTL1 FUT2 FUT3 FUT4 FXYD7 FZD10 FZD5 FZD7 FZD8 FZR1 GABPB2 GABRA2 GABRA6 GABRB1 GAGE10 GAL GAL3ST1 GALK2 GALNT12 GALNT2 GALNT5 GALR3 GATA2 GATAD2B GATC GBA1 GBP5 GCOM1 GDE1 GDF7 GDPD3 GET1 GHRH GIGYF2 GK GKAP1 GLB1L GLRA3 GLRX GLT8D2 GLUL GMIP GNA13 GNB1L GNB3 GNG13 GNPTAB GNRH1 GOLT1A GOPC GPATCH2 GPATCH4 GPHA2 GPHRB GPLD1 GPR153 GPR17 GPR21 GPR26 GPR52 GPR55 GPR62 GPR88 GPRIN2 GPRIN3 GPX2 GREM2 GRIA2 GRID2 GRID2IP GRIN1 GRIN2A GRIN2C GRIN3A GRK4 GRM4 GRM7 GRP GSDMB GSG1L GSTCD GSTK1 GSTM3 GSTM4 GSTO2 GSTT2B GTF2IRD2 GTPBP2 GTPBP8 GUCA1C GUCY1A1 GUCY1A2 GUK1 GYPB GYPE GZMM H2AB1 H2AB2 H2AZ2 H2BC12 H2BC5 H2BW1 H3-3A HAAO HACD4 HAND2 HAPSTR1 HAS1 HAUS8 HBQ1 HDDC2 HDIP1 HEMGN HES4 HES7 HGF HHIPL1 HIF3A HLA-DPB1 HMGB1 HMGB3 HMGN3 HMX1 HNF4A HNRNPA1 HNRNPAB HNRNPD HOMER2 HOMER3 HOPX HPDL HPS4 HRAS HRH2 HRK HS2ST1 HS3ST2 HS3ST3A1 HS3ST5 HS6ST1 HSD11B1L HSD11B2 HSD17B14 HSF2BP HSF4 HSPB3 HSPB8 HSPH1 HTATIP2 HTR1D HTR1F HTR2A HYPK ICAM5 ICE2 IDNK IDS IDUA IFNAR1 IFRD2 IFT22 IFT57 IGDCC3 IGF2BP2 IGFBP6 IGLON5 IGSF1 IGSF22 IGSF9B IKBIP IL12A IL16 IL17RC IL17RE IL18 IL1RAP IL34 ILDR2 ILF3 ILKAP IMPA2 INF2 ING3 INHBA INKA2 INPP4A INSL5 INSM1 INSM2 INSYN2B INTS12 INTS13 IP6K2 IRAG2 IRF6 IRX1 IRX2 IRX3 IRX5 ISOC1 ISOC2 ITGA6 ITIH5 ITM2A ITM2C ITPA ITPK1 ITPKA IZUMO4 JAKMIP1 JMJD1C JMJD7 JUP KALRN KAT2B KBTBD3 KCNA1 KCNA5 KCNA6 KCNB1 KCNC2 KCNE2 KCNE5 KCNF1 KCNG3 KCNH3 KCNH4 KCNIP1 KCNIP4 KCNJ16 KCNK4 KCNK7 KCNQ3 KCNQ5 KCNS2 KCNT2 KCNV1 KCTD12 KCTD13 KCTD14 KCTD2 KCTD20 KHDC1 KHDRBS2 KHDRBS3 KHNYN KIAA1586 KIF16B KIF17 KIF3C KIF4B KIRREL3 KISS1 KITLG KLC2 KLF13 KLF16 KLF17 KLHL34 KLHL4 KLK4 KLK8 KMT2E KMT5C KPNA5 KRT17 KRT19 KRT31 KRT33B KRT72 KRT86 KRTAP10-1 KRTAP19-8 KRTCAP3 KSR2 KTN1 KYAT3 LAS1L LBX1 LCAT LCOR LCORL LCP2 LDHD LDLRAP1 LEAP2 LGALS13 LGALS3 LGALS4 LGALS8 LGMN LHPP LHX1 LHX2 LIAT1 LILRA1 LIMA1 LIMK2 LIN28A LINGO1 LINGO4 LIPC LIPG LLPH LMAN1 LMBR1L LMCD1 LMNA LMO3 LMO4 LMO7 LNPK LOXL1 LPXN LRATD1 LRCH1 LRIG2 LRMDA LRP2BP LRR1 LRRC10B LRRC26 LRRC37A2 LRRC4C LRRC57 LRRC66 LRRC73 LRRC8B LRRN3 LRRTM3 LRRTM4 LRTM2 LRWD1 LTA LTBP2 LUC7L3 LURAP1 LY6D LY6G5B LYG1 LYPD6B LYRM4 LYRM7 LYRM9 LZTFL1 LZTS1 MACF1 MACROH2A1 MACROH2A2 MAD2L1 MAEA MAFK MAGEL2 MAGI3 MAMDC4 MAN2B2 MANBAL MANEAL MANSC1 MAP1A MAP2 MAP3K6 MAP3K7 MAP4K4 MAPT MARK1 MAST3 MATCAP2 MATN2 MATN3 MBOAT7 MBP MCAT MCF2 MCM2 MCM7 MCOLN1 MCTP2 MCTS1 MCUB MDFIC MDH1B ME1 MECR MEDAG MEF2C MEGF9 MEIS1 MEIS3 MELTF MEST METTL1 METTL17 METTL25 MFGE8 MGARP MIA MIEF1 MINDY1 MIP MIXL1 MKNK2 MKRN3 MMAA MMD MMP11 MMP17 MMP24 MMP28 MN1 MNT MOBP MOCS2 MORF4L1 MORN3 MOSPD2 MOXD1 MPC2 MPPED1 MPPED2 MROH6 MRPL1 MRPL18 MRPL3 MRPL43 MRPL52 MRPL58 MRPS12 MRPS30 MRRF MRTO4 MSL3 MSX2 MT1G MTARC2 MTERF2 MTF2 MTG1 MTMR10 MTNR1A MTUS1 MTX2 MUC4 MUTYH MXD4 MYBPHL MYCBP MYL10 MYLK MYO15A MYOM2 NAA11 NAA30 NAALAD2 NAALADL1 NACA NAGPA NANOG NANP NAT8 NBPF15 NBPF3 NCS1 NDFIP1 NDFIP2 NDN NDOR1 NDUFS2 NEBL NECAB1 NECAB2 NECTIN1 NECTIN3 NEFL NEFM NEK2 NEK6 NELL1 NETO1 NEURL1B NEUROD1 NEUROD2 NEUROD6 NEUROG2 NEXN NF1 NFATC3 NFIX NFS1 NFX1 NFXL1 NGB NGDN NGEF NGFR NGLY1 NHERF1 NHLH1 NHLH2 NHLRC1 NHSL1 NIBAN1 NIPBL NIT2 NKAIN1 NKAIN3 NKD2 NLN NLRP3 NMBR NME5 NME7 NMNAT3 NMU NMUR1 NNAT NNMT NOAZFP NOXO1 NPAS1 NPAT NPFF NPHP1 NPL NPM1 NPM3 NPR3 NPTX2 NPY NPY5R NR1D2 NR2C1 NR2C2 NRG1 NRGN NRIP2 NRM NRN1L NRSN2 NRXN1 NRXN3 NSD2 NSFL1C NSMF NTAN1 NTF3 NTNG1 NTRK2 NUBPL NUDCD3 NUDT15 NUDT8 NUP88 NUPR1 NXPH2 NXPH3 OBSCN ODF2L OFD1 OGG1 OLFM1 OLFM3 OPCML OPHN1 OPLAH OPN3 OR14I1 OR2W3 OR51E2 OSBPL1A OSBPL3 OSTN OTX1 OXGR1 OXNAD1 OXT P2RX4 P2RX5 P3H1 P3H4 P4HA2 PABIR3 PADI4 PAH PAK1 PAK3 PALM3 PAN2 PAN3 PAPLN PAQR9 PARP8 PARVB PATL1 PATZ1 PAX3 PAX6 PAXIP1 PBX1 PBX4 PCCB PCDH10 PCDH11Y PCDH15 PCDH19 PCDH7 PCDH8 PCDHB10 PCDHGA6 PCDHGB4 PCED1B PCGF2 PCGF3 PCID2 PCK2 PCOLCE PCSK1 PCSK1N PCSK9 PCYOX1 PDE8B PDK3 PDLIM2 PDPN PDS5A PDXDC1 PDXP PDYN PDZK1 PEBP4 PEG10 PERP PEX5 PEX5L PF4 PFKFB2 PFN3 PGAM2 PGAM5 PGBD3 PHACTR1 PHF12 PHKG1 PHLDA2 PHPT1 PICALM PID1 PIERCE1 PIK3C2G PIK3CA PILRA PILRB PJA1 PKD1 PKDCC PKDREJ PKIB PKIG PKMYT1 PKN3 PLA2R1 PLAAT1 PLB1 PLBD2 PLCB1 PLCB4 PLD2 PLD5 PLD6 PLEKHA1 PLEKHA5 PLEKHG2 PLEKHH3 PLG PLGLB1 PLGRKT PLK2 PLP2 PLPP5 PLPPR5 PLXNA2 PLXNB2 PLXNC1 PMAIP1 PNISR PNLDC1 PNMA6A PNMT PNPLA1 POGZ POLB POLD1 POLR1D POMK POSTN POU2AF3 POU3F1 PPEF1 PPFIA1 PPFIA4 PPFIBP1 PPHLN1 PPIC PPM1A PPM1B PPP1R13B PPP1R14C PPP1R17 PPP1R27 PPP1R3C PPP1R3G PPP2R1B PPP2R2B PPP2R2C PPP2R5A PPP4R4 PRAP1 PRB1 PRC1 PRCD PRDM5 PREPL PRF1 PRIM1 PRKAB1 PRKAG2 PRKAR2B PRKCB PROCA1 PROM2 PROS1 PRPF3 PRR14 PRR15 PRR35 PRR7 PRRG2 PRRT3 PRRX2 PRSS16 PRSS53 PRTN3 PSMA1 PSMC3 PSME1 PTGER3 PTGES PTGS2 PTH2 PTHLH PTPN2 PTPN6 PTPRJ PTPRN PTPRO PTPRR PTPRT PTRH1 PTTG1 PVALB PWWP3B PYCARD PYDC1 QPCT RAB11FIP3 RAB11FIP4 RAB15 RAB22A RAB25 RAB27B RAB33B RAB3C RAB3IP RAB40C RAB7A RABL6 RALGDS RAMP3 RANGAP1 RAP1GAP RAP2B RAPGEFL1 RASA4 RASAL1 RASD2 RASGRF2 RASGRP1 RASGRP3 RASL10A RASL10B RASSF10 RBL1 RBM14 RBM15B RBM18 RBP4 REEP1 REEP5 RELB RELN RFTN1 RFX7 RGS12 RGS14 RGS16 RGS2 RGS3 RGS4 RGS7BP RHBDD2 RHCE RHOV RILPL1 RILPL2 RIMKLA RIMS1 RIMS2 RIOX2 RIPK2 RLBP1 RMI2 RNASE1 RNASEH2B RNASEL RND1 RNF121 RNF14 RNF141 RNF157 RNF170 RNF183 RNF208 RNF24 RNH1 RNMT RNPEPL1 ROBO2 ROPN1 ROR1 RPAP2 RPGR RPL10L RPL26 RPL29 RPL36A RPL41 RPL6 RPL9 RPP25 RPRM RPS15A RPS27A RRAGB RS1 RTF1 RTN2 RTN3 RTN4 RTN4RL1 RTN4RL2 RUNDC1 RXFP1 S100A13 S100A3 S100B SAE1 SAMD12 SAMD15 SAMD4B SAMSN1 SAP25 SAXO4 SCARF2 SCD5 SCG3 SCGN SCLY SCRN2 SCUBE1 SDC3 SEC14L5 SEMA3E SEMA4F SEMA5B SEMA6A SEMA6B SERBP1 SERINC2 SERINC5 SERPINE1 SERPINE2 SERPINF1 SERPINI1 SERTAD4 SETBP1 SETDB2 SEZ6L2 SF3B3 SFN SFR1 SFRP1 SFTPC SFXN3 SGCA SGCB SGCD SGF29 SGK3 SH2B3 SH3BGRL SH3GL3 SHARPIN SHC2 SHC3 SHF SHISA3 SHISA7 SHISA9 SHMT1 SHROOM2 SIGLEC14 SIGLEC8 SIRT1 SIRT5 SKAP2 SKOR1 SLAMF9 SLC10A4 SLC12A2 SLC1A1 SLC22A23 SLC22A4 SLC22A9 SLC23A3 SLC25A10 SLC25A19 SLC25A34 SLC26A1 SLC26A5 SLC26A6 SLC2A11 SLC2A4RG SLC30A1 SLC30A9 SLC31A1 SLC35F4 SLC36A1 SLC38A8 SLC39A10 SLC39A12 SLC41A2 SLC44A5 SLC45A1 SLC4A1 SLC4A10 SLC4A8 SLC60A1 SLC68A1 SLC6A15 SLC6A20 SLC7A9 SLC9A8 SLITRK2 SLTM SMAP2 SMIM29 SMIM43 SMPDL3B SMTN SMYD2 SNAI3 SNCB SNORC SNRNP48 SNX13 SNX7 SOCS1 SOCS5 SOHLH1 SORCS1 SORCS3 SORT1 SOSTDC1 SOWAHA SOWAHB SOWAHC SOX10 SOX12 SOX21 SP3 SP5 SP6 SPAG6 SPANXA2 SPARCL1 SPATA4 SPDYA SPDYE5 SPECC1 SPEN SPINDOC SPINK2 SPINK6 SPINK9 SPINT1 SPMIP2 SPMIP6 SPR SPRN SPRYD4 SPSB4 SPTLC1 SPX SRD5A1 SRPRA SRPX SRRD SRRM3 SRRM5 SRSF1 SRSF3 SSBP4 SST SSTR1 ST18 ST6GAL2 ST6GALNAC5 ST7L STAG2 STARD5 STAT5B STAU2 STBD1 STK11 STK33 STK38L STMN1 STOX1 STPG4 STX1A STXBP1 STXBP4 STXBP6 STYK1 SULT4A1 SUMF1 SUPT20H SWAP70 SYCP2 SYN2 SYNC SYNCRIP SYNE1 SYNGR3 SYNGR4 SYNPO2 SYNPR SYT1 SYT16 SYT17 SYT5 SYT7 SYTL1 SYTL2 TAB1 TAC1 TAC3 TACO1 TACR1 TAMALIN TAS2R19 TAS2R30 TBC1D19 TBC1D2 TBC1D22A TBC1D23 TBC1D7 TBCK TCERG1L TCIM TDRD10 TDRD6 TENT5A TERB1 TERF1 TESC TESMIN TEX26 TEX264 TFAM TFAP2B TFAP2E TGM1 THEM5 THEMIS2 THRSP TIAL1 TIAM1 TIAM2 TIFA TIGD2 TIMP1 TIMP4 TIPE1 TK2 TLCD1 TLX3 TM2D2 TMEM107 TMEM121 TMEM150C TMEM151A TMEM163 TMEM169 TMEM177 TMEM196 TMEM200C TMEM205 TMEM216 TMEM217 TMEM218 TMEM229A TMEM229B TMEM266 TMEM268 TMEM273 TMEM39B TMEM42 TMEM61 TMEM63C TMEM65 TMEM91 TMSB15B TNFAIP6 TNFRSF17 TNFRSF1A TNFSF13B TNIP3 TNK1 TNNC2 TOMM34 TOP1 TOR1A TOR1B TPCN2 TPD52L1 TPGS1 TPGS2 TPM3 TPM4 TPRN TPSG1 TRABD2A TRAF2 TRAF3 TRAF7 TRAFD1 TRAPPC5 TRARG1 TRDMT1 TRHDE TRIM11 TRIM13 TRIM54 TRIM55 TRIM7 TRIM74 TRIOBP TRIP13 TRPA1 TRPV2 TSC22D1 TSEN54 TSHZ3 TSLIG2 TSPAN5 TSPAN6 TSPYL6 TSSK2 TTC22 TTLL6 TUBA1C TUBB2A TUBB3 TUBB6 TUBB8 TUBG2 TULP3 TVP23A TWIST2 TXNDC9 TYMS TYRP1 U2AF1L4 UBASH3B UBE2D3 UBE2Q2 UBE2T UBQLN1 UBQLNL UBR2 UBTD1 UBTD2 UCN2 UCP3 UQCC1 UROD USH1G USP14 USP22 USP42 USP5 UTP20 UTY VANGL2 VAV1 VAX1 VAX2 VCL VEPH1 VIP VIPR1 VIPR2 VKORC1L1 VMAC VPS13A VPS26C VPS28 VPS29 VPS53 VPS9D1 VSIG8 VSTM2A VSX1 VWA5A VWC2 VWC2L VXN WDR20 WDR33 WDR73 WDR83OS WDR86 WFIKKN1 WIF1 WIPI1 WLS WNT10A WNT10B WNT11 WNT7A WSB2 WSCD1 WSCD2 WTAP WWC1 WWOX XKR6 XRN1 XTBD1 YAP1 YARS2 YBX2 YIPF1 YIPF7 YJEFN3 ZBBX ZBED4 ZBED8 ZBTB14 ZBTB18 ZBTB20 ZBTB46 ZBTB49 ZBTB7B ZBTB7C ZC2HC1C ZC3H12A ZC3H6 ZCCHC18 ZDHHC15 ZDHHC21 ZDHHC24 ZDHHC5 ZER1 ZFR2 ZFYVE9 ZIC1 ZIC2 ZIC3 ZIC5 ZKSCAN7 ZMAT4 ZNF101 ZNF135 ZNF181 ZNF189 ZNF263 ZNF287 ZNF296 ZNF331 ZNF337 ZNF34 ZNF383 ZNF385D ZNF396 ZNF397 ZNF446 ZNF469 ZNF493 ZNF503 ZNF517 ZNF521 ZNF530 ZNF547 ZNF556 ZNF579 ZNF581 ZNF583 ZNF586 ZNF589 ZNF595 ZNF671 ZNF675 ZNF69 ZNF740 ZNF750 ZNF789 ZNF790 ZNF792 ZNF804B ZNF879 ZNRF4 ZP1 ZP2 ZRANB3 ZRSR2 ZSCAN10 ZSCAN12 ZSWIM4 ZWINT

Column: 12031_2012_9880_MOESM3_ESM.xls-ASD_PFC_vs_ASD_Cere-Unnamed_1
Caption: List and annotation of all differentially expressed mRNAs (XLS 693 kb)
Genes (323): AASS ABCC6 ABLIM2 ACHE ACP6 ADAM32 ADCY6 AGTRAP AHI1 AKAP7 AKAP9 ALOX5 ANKRD24 ANKRD42 ARFRP1 ARID4B ARSJ ARVCF B3GNT9 BAMBI BCL2 BCR BEX5 BLCAP BROX BTBD18 BTNL8 C10orf62 C11orf52 C1orf162 C4orf50 CABYR CACNB1 CACNG6 CARD19 CBLN3 CCDC13 CCDC136 CCNA1 CCNJ CCNL2 CCNP CD27 CD320 CD40 CD58 CDC14B CDC6 CDH15 CDH22 CDH7 CEP43 CFAP263 CFAP73 CHAD CHP2 CHRM1 CLCNKA CLDN3 CNPY1 COIL COL1A2 COPB1 COX6B2 CRLF1 CST6 CTXN1 CYB5R2 DAB2IP DAO DAP DDX54 DENND1A DGLUCY DNAAF19 DNAJC13 DND1 DOK7 DTNB DUOXA1 DZIP1L EIF4E EPB41 EPB41L2 EPHB2 EPM2A EPM2AIP1 FABP6 FAM180B FBXO6 FHL2 FLRT2 FUOM FUT8 FXYD7 FZD10 FZD7 GALNT10 GART GDPD1 GH1 GOLGA7 GPX4 GRAMD1C GRM5 GSTK1 GTF2I H2BW1 H4C12 H4C3 HADHB HAMP HAUS7 HGF HLA-DPB1 HMGB3 HNRNPF HPCAL1 HPX HSD11B2 HYPK IFNAR2 IL20RB ILF3 IRX1 IRX3 IRX5 ISLR JUNB JUP KCNAB2 KCNE5 KCNK4 KCTD12 KCTD2 KCTD21 KDELR3 KIF17 KLF17 KLF4 KLHL5 KRT31 KRT86 KRTAP5-5 LARP7 LCN12 LDLRAP1 LGALS2 LGR6 LHPP LIMA1 LINGO4 LMAN2 LPAR6 LRRC27 LRRC3 LRRC55 LY6D LYZL4 MAEA MAMDC4 MDFIC MED11 MEIS1 MINDY1 MMP17 MOG MPV17L2 MROH7 MRPL55 MS4A6A MSL3 MT1H MTCL2 MYADML2 MYL3 MYO15A MYO6 NAB1 NACA NARS2 NAT8 NCF4 NCLN NECTIN1 NEXN NFKBIB NGB NME1 NOX4 NPHP1 NRIP2 NT5E NTNG1 NUTF2 OLFM2 OPA3 OR4E2 OR52W1 OR9Q1 OSBPL9 P4HA3 PAQR7 PAX3 PCDH10 PCDH19 PCDHA12 PCDHA2 PCIF1 PCOLCE2 PCSK9 PDLIM2 PDLIM3 PHPT1 PIGQ PLA2R1 PLXNA2 POFUT1 POLD2 POLR1D PRKAG2 PRKAR1B PRR35 PRRG3 PSMA1 PTGER3 PTPN7 PTRH1 PTRHD1 PWWP3B PYCR3 PYM1 RAB3IP RASL10B RBL1 REM2 RESP18 RFPL2 RGS14 RIMS1 RMDN2 RNASE4 RNF4 ROPN1 RPGRIP1L RSPH1 RTP2 RXRG SACK1H SAMD4B SCN4B SCRT2 SCX SDF4 SENP6 SERTAD4 SEZ6L2 SFRP4 SHC2 SHISA7 SLC16A8 SLC26A5 SLC6A5 SNRPD3 SOHLH2 SPAG4 SPMIP6 SRP14 SRPX SRSF6 SRXN1 STK39 STOX1 SUPT4H1 SURF6 SUSD2 SYTL1 TAF12 TAS2R30 TENT2 THRSP TIMP4 TLE5 TMEM119 TMEM145 TMEM174 TMEM229A TMEM229B TMEM53 TNK1 TNNI3 TPI1 TRIM11 TRIM55 TSPAN2 UBE4B UPF2 UQCR10 USF3 USP3 VASN VSIG8 WDR86 WFIKKN1 WNT11 WNT7A XKR6 YJEFN3 ZDHHC19 ZGRF1 ZNF135 ZNF189 ZNF34 ZNF480 ZNF493 ZNF671 ZNF717 ZNF780A ZNF804B ZNF844 ZNF883 ZP1 ZRANB2
